Gene lists read by software from the paper's tables and supplementary files (Rummagene). Names were converted to human gene symbols, whatever the organism studied; row order is not kept.

Genes (6): C1GALT1, GAL3ST2, GCNT1, GCNT3, ST3GAL1, ST6GALNAC1
Column: ao1c01544.nxml--glycosyltransferase_normalized_to_GAPDH
Caption: of AAL/AAGL. Linear regression analysis was then performed. As shown in Figure S2 and **Table 2**  Relationships among the Expressions of Glycosyltransferases, Glycan Structures, and the AAL/AAGL Sensitivity of CellsC1GALT1C2GNT1C2GNT2ST6GALNAC1ST3GAL1GAL3ST2GAL3ST2/C2GNT1ST3GAL1/C2GNT1GAL3ST2/C1GALT1ST3GAL1/C1GALT1GAL3ST2/ST3GAL1

Paper: PMC8280635
